Paper: PMC4528917
Gene lists read by software from the paper's tables and supplementary files (Rummagene). Names were converted to human gene symbols, whatever the organism studied; row order is not kept.

Column: v1.xml-Table_1-Gene
Genes (14): ABCA1, ABCG1, ABCG5, ABCG8, ACACA, ACACB, FAS, GAPDH, HMGCR, HMGCS1, LDLR, PCSK9, SREBF1, SREBF2
